Paper: PMC12722492
Source: Rummagene, which extracts columns of genes from supplementary tables. Genes are given as human symbols even where the study used another organism, and not in the table's order.

Column: 10753_2025_2348_MOESM1_ESM.docx-0-Primer_name
Genes (7): GAPDH, IL6, TLR1, TLR2, TLR4, TLR5, TLR6

Column: 10753_2025_2348_MOESM1_ESM.docx-1-Antibody
Genes (6): GAPDH, TLR1, TLR2, TLR4, TLR5, TLR6
